Paper: PMC11843169
Source: Rummagene, which extracts columns of genes from supplementary tables. Genes are given as human symbols even where the study used another organism, and not in the table's order.

Column: MCO2-6-e70080.nxml-TABLE_1-Gene
Genes (13): CADM1, DAPK1, HOXA4, APC, CDH13, RASSF1, GSTP1, CDH1, MGMT, FHIT, SHOX2, SNCG, RUNX3
